Paper: PMC7373945
Gene lists read by software from the paper's tables and supplementary files (Rummagene). Names were converted to human gene symbols, whatever the organism studied; row order is not kept.

Column: EHF2-7-1547-s001.docx-0-gene_mutation
Caption: Suppor**ting Information, Table S1**  Table S1. Clinical diagnosis of ARVC male patients (n = 68) based on Task Force Criteria in 2010 Table S2. Baseline characteristics of ARVC patients between Swiss and China cohort  Click here for additional data file
Genes (11): CTNNA3, DSC2, DSG2, DSP, JUP, LMNA, PKP2, PNPLA2, RYR2, TMEM43, TTN
